Paper: PMC9100507
Gene lists read by software from the paper's tables and supplementary files (Rummagene). Names were converted to human gene symbols, whatever the organism studied; row order is not kept.

Column: ijerph-19-05711.nxml--Green
Genes (5): PRB3 BAG6 C6orf47 GPANK1 CLIC1
